Paper: PMC13796850
Gene lists read by software from the paper's tables and supplementary files (Rummagene). Names were converted to human gene symbols, whatever the organism studied; row order is not kept.

Column: v1.xml-TABLE_1-Substrate
Genes (14): CBX2 CTNNB1 DUSP1 EPHB2 ITGA6 MAPKAP1 MYC PAK1 PFKFB3 ROBO1 S100A9 SP1 TGFBR2 YTHDF2

Column: v1.xml-TABLE_2-Substrate
Genes (8): ADRB2 ATF3 ATG7 HIF1A IRF9 JAK2 TRAF2 TRAF3
